Paper: PMC4268424
Gene lists read by software from the paper's tables and supplementary files (Rummagene). Names were converted to human gene symbols, whatever the organism studied; row order is not kept.

Column: v1.xml-Table_1-MM_Case
Genes (8): ICAM3, SDC1, CXCR4, PECAM1, PTPRC, CD44, MME, CD34
